Source: Rummagene, which extracts columns of genes from supplementary tables. Genes are given as human symbols even where the study used another organism, and not in the table's order.

Genes (1421): AACS, AANAT, ABCA13, ABCC6, ABCG1, ABCG8, ABL2, ABLIM2, ABLIM3, ABR, ACKR2, ACKR3, ACOX3, ACOXL, ACP3, ACSBG2, ACSL3, ACTL6B, ACTL7B, ACTL9, ACTN1, ACTR2, ACTR3B, ACTRT2, ACVR2A, ADA2, ADAM12, ADAMTS10, ADAMTS12, ADAMTS2, ADAMTS20, ADAR, ADCY3, ADCYAP1R1, ADGRB1, ADGRF5, ADGRL1, ADI1, ADIG, AFG2A, AGAP1, AGBL4, AGK, AGPAT3, AHCTF1, AHDC1, AIPL1, AJAP1, ALDH1A3, ALDH3A2, ALDH3B2, ALDH4A1, ALDOA, ALG10, ALG10B, ALK, ALX4, AMD1, AMN, ANAPC7, ANGPT1, ANK2, ANKMY1, ANKRD13C, ANKRD30BL, ANKRD55, ANKS1B, ANO2, ANO3, ANTXRL, APOBEC3A, ARC, ARF1, ARHGAP17, ARHGAP31, ARHGAP36, ARHGAP39, ARHGAP40, ARHGEF1, ARHGEF10L, ARHGEF16, ARHGEF19, ARHGEF28, ARHGEF4, ARID1B, ARID4B, ARIH1, ARL4C, ARL5B, ARNT2, ARPIN-AP3S2, ASAP2, ASB1, ASB6, ASCL4, ASGR1, ASGR2, ASIC2, ASPHD2, ASS1, ASXL2, ATF7IP, ATG16L1, ATIC, ATOH1, ATP11A, ATP12A, ATP2B2, ATP2B3, ATXN3, ATXN7L3B, AXL, AZI2, B3GNT4, B4GALNT4, B4GALT3, BAMBI, BARHL1, BASP1, BATF3, BCAS1, BCL11B, BCL2, BCO1, BDKRB2, BEGAIN, BHMT2, BICC1, BIN1, BLCAP, BLOC1S4, BMERB1, BMPR1B, BPIFA2, BPIFB1, BPIFB6, BRINP1, BRWD3, BUB3, C10orf120, C12orf71, C14orf180, C16orf78, C17orf67, C19orf33, C1QB, C1orf21, C1orf53, C2CD2, C2CD4C, C2CD5, C3orf22, C7orf33, C9orf72, CA6, CAB39, CABP5, CACHD1, CACNA1C, CACNA1E, CACNA1I, CACNA2D3, CACNB4, CACNG1, CALB2, CALN1, CAMK1G, CAMK2A, CAMK2B, CAMSAP1, CAMTA1, CAND1, CAPZA3, CARD11, CASQ1, CASZ1, CBFA2T2, CBFA2T3, CBLN2, CCDC196, CCDC50, CCDC70, CCDC81, CCDC88B, CCDC88C, CCL16, CCL17, CCN4, CCND3, CCNE1, CCNG1, CCSER2, CCT8L2, CD300A, CD300C, CD82, CDC16, CDC42EP1, CDCP2, CDH17, CDH22, CDH4, CDH5, CDHR1, CDK10, CDK7, CDKN2AIP, CDKN3, CDON, CDRT4, CDYL, CDYL2, CEACAM20, CEBPD, CELA1, CELF2, CELF5, CELSR1, CEP135, CEP170B, CEP192, CEP85L, CERS6, CES5A, CFAP184, CFAP54, CFAP92, CFDP1, CHD5, CHN1, CHRFAM7A, CHRM1, CHRNA10, CHRNB3, CHST11, CHST8, CHSY1, CHSY3, CILP, CKS2, CLASP2, CLDN14, CLDN23, CLEC4F, CLMN, CLNK, CLRN3, CMKLR1, CNGB1, CNNM2, CNTN6, COBL, COG3, COL14A1, COL22A1, COL27A1, COL6A3, COLEC10, COMP, COPS8, COX7A2L, CPAMD8, CPN2, CPNE2, CPS1, CPSF4L, CPXM2, CPZ, CRB2, CRYAA, CRYBB3, CRYL1, CSDC2, CSF3R, CSGALNACT2, CSMD1, CSMD2, CSRNP3, CST11, CST3, CSTPP1, CTCF, CTH, CTNND2, CTSB, CTTN, CUL2, CUX1, CUX2, CWC25, CWF19L1, CWH43, CXCL12, CYFIP1, CYP20A1, CYP26B1, CYP2S1, CYP3A7-CYP3A51P, DAB2IP, DAGLA, DCANP1, DCLK1, DCN, DCTD, DDX50, DDX51, DEFB115, DENND1A, DENND2B, DFFB, DGCR2, DGUOK, DICER1, DIO3, DIPK2A, DIRAS2, DISP1, DLC1, DLG2, DLGAP1, DLGAP5, DLK1, DMRTB1, DMWD, DNAJA2, DNAJB12, DNAJB6, DNAJC1, DNAJC10, DNAJC12, DNMT1, DOCK10, DOCK5, DOK2, DPEP1, DPH2, DPH7, DPP4, DPYSL2, DPYSL5, DRAXIN, DRD1, DRGX, DSC3, DSCAM, DSCAML1, DTNA, DUSP12, DUSP14, DUSP8, DYNLRB2, DYRK1A, DYSF, EBF1, EBF2, EDN2, EDN3, EEF1A2, EEIG2, EFCAB6, EIF3D, ELAVL3, ELFN1, ELK3, ELMO1, ELN, EMB, EMC10, EMC7, EMILIN2, EMP2, EMP3, ENGASE, EPAS1, EPB41L4B, EPC1, EPC2, EPHA2, EPHA3, EPHA7, EPPK1, ERCC6, ERG, ERO1A, ERVFRD-1, ESPNL, ETFB, ETV4, EVC2, EXT1, EXT2, EYA2, EYA3, FADD, FAH, FAIM, FAM107B, FAM131C, FAM135B, FAM149A, FAM151A, FAM169A, FAM184B, FAM187B, FAM194C, FAM204A, FAM240C, FAM3B, FAM3C, FAM43B, FAM53A, FAM76B, FASN, FAT1, FAT2, FBLN2, FBN3, FBRSL1, FBXL17, FBXO11, FBXO24, FBXO7, FBXW11, FCMR, FCN1, FGD3, FGF18, FGF3, FGFBP1, FH, FHL5, FILIP1, FLRT1, FLT4, FOXI2, FOXK1, FRMD4A, FRMD4B, FSCN2, FST, FSTL4, FURIN, FZD10, FZD2, FZD8, FZR1, G3BP2, GABBR2, GABRB3, GABRP, GALNT16, GALNT17, GALNT18, GALNTL5, GALR1, GAPVD1, GAS2L3, GAS6, GAS7, GATA4, GBX2, GCNT2, GDF6, GFRA2, GGTLC1, GGTLC2, GIMAP6, GIPR, GLCE, GLIS1, GLOD4, GLRX3, GMFG, GML, GNPNAT1, GNRH1, GOLM1, GP1BA, GP2, GP9, GPA33, GPAT2, GPATCH2L, GPHA2, GPR139, GPR174, GPR6, GPRIN1, GPRIN2, GRAMD4, GREM2, GRIA4, GRID2, GRIK2, GRIK3, GRIN2A, GRIP1, GRK7, GRM4, GSE1, GSG1L, GSTT2B, GTF2IRD1, GXYLT2, GYPC, GZMB, H1-10, HAND1, HAPLN3, HAPLN4, HAS2, HAUS7, HELT, HELZ, HHIPL1, HHLA1, HIF3A, HIP1, HIVEP3, HLCS, HMCN1, HMX3, HNF1A, HNRNPC, HOXA1, HRH4, HRK, HS6ST1, HSH2D, HSPBAP1, HTR1F, HTR2B, HTRA4, HUS1, HYDIN, IDE, IER2, IFITM10, IGDCC3, IGLL1, IGLL5, IKZF1, IL12RB1, IL12RB2, IL21R, IL22RA2, IL27, IL31, IL31RA, IMPACT, INO80D, INPP5A, INSIG1, INSR, INSRR, INSYN2A, IQGAP2, IQSEC1, IRF2, IRF4, IRX1, ISLR, ITGB1, ITGB1BP1, ITGB7, ITIH3, ITIH6, IVL, JAKMIP1, JCAD, JMJD1C, JMY, JPH1, JPH2, JPH3, KANK1, KANK4, KAT14, KAT6B, KAZN, KCNA2, KCNB1, KCNF1, KCNG2, KCNH2, KCNIP1, KCNIP3, KCNIP4, KCNJ12, KCNJ18, KCNJ6, KCNK9, KCNMA1, KCNQ3, KCNT1, KCTD12, KCTD15, KCTD2, KDM2A, KDM4A, KDM4C, KDM6A, KDM6B, KIF11, KIF12, KIF13A, KIF17, KIF1B, KIF23, KISS1, KL, KLF4, KLF9, KLHDC7A, KLHL24, KLHL26, KLHL38, KLK13, KNDC1, KRT14, KRTAP5-11, KSR2, LAMC3, LATS2, LBHD2, LDLRAD3, LDLRAD4, LDLRAP1, LEMD1, LEP, LGALS3, LGALS4, LHFPL2, LHFPL7, LHPP, LHX9, LIG4, LIN9, LINGO1, LIPI, LMF1, LMO1, LMO2, LNPK, LOC102724652, LOC124900286, LOXHD1, LRCH1, LRCH4, LRFN5, LRP5, LRRC18, LRRC27, LRRC30, LRRC4B, LRRC8B, LSM14A, LTA4H, LY6D, LYPD4, MACF1, MAF, MAG, MAGEL2, MAL, MALRD1, MAMDC2, MAN2B2, MANBA, MANSC4, MAP10, MAP2K1, MAP2K3, MAP3K4, MAP4, MAPKAP1, MAPKAPK2, MARCHF3, MARCHF4, MASP2, MAST1, MAST4, MB, MBP, MCF2L, MCFD2, MCM10, MCM5, MDM4, MED13, MED13L, MEGF6, MEGF8, MELK, MEMO1, METTL22, MEX3D, MFHAS1, MGAM2, MGARP, MICALL1, MIGA1, MINAR1, MINDY4, MLLT10, MLLT3, MLPH, MMP19, MMP24, MMP27, MMP28, MN1, MOB4, MPHOSPH6, MPP2, MPP7, MRM1, MRO, MROH5, MSH6, MSR1, MSRA, MTMR2, MTSS1, MUC3A, MUC5AC, MUC6, MXD4, MXRA8, MYBPC2, MYEOV, MYH11, MYH14, MYL9, MYO16, MYO18B, MYO1H, MYOD1, MYRFL, MYT1, MYT1L, N4BP1, N4BP2L1, NAT10, NAV1, NAV3, NCAPG2, NCK2, NCOA7, NDE1, NDFIP1, NDRG1, NDST3, NDST4, NDUFC2-KCTD14, NEDD9, NEK1, NFAM1, NFATC1, NFATC2, NFIC, NFIX, NGEF, NID1, NINL, NIPSNAP3B, NKX1-1, NKX2-6, NKX6-2, NLRC3, NLRP5, NME5, NMNAT1, NMNAT2, NMRAL1, NNMT, NOC4L, NOD2, NOL10, NOLC1, NOP56, NOS1, NPAS1, NPLOC4, NPS, NPTX1, NPY4R, NR3C2, NRP2, NSG2, NSMCE3, NSUN6, NSUN7, NTF3, NTRK2, NUB1, NWD1, NXNL2, NXT1, OAT, OCA2, OGDHL, OLFM1, OLFML3, ONECUT3, OPCML, OPTC, OR11H12, OR2W3, OR4C46, OR6S1, OSBPL11, OSBPL5, OSBPL9, OSR1, OTOR, OTOS, OXR1, PABIR1, PACRG, PADI4, PADI6, PALD1, PALLD, PANK2, PAPLN, PARD3, PARL, PARVG, PASK, PAWR, PAX4, PAX7, PCBP3, PCCB, PCDH1, PCNP, PCNT, PCP4, PCSK5, PDCD1, PDCD6IP, PDCL, PDE10A, PDE2A, PDE3A, PDE4D, PDE4DIP, PDE6B, PDE6C, PDE9A, PDGFA, PDGFRL, PDHA1, PDPR, PELI2, PEPD, PFKFB3, PFKP, PGAM4, PGBD1, PGBD2, PGC, PGM1, PHACTR1, PHACTR3, PHTF2, PHYHIP, PHYKPL, PIAS4, PICALM, PID1, PIEZO2, PIK3R3, PIM3, PIN1, PIRT, PITRM1, PKD1L1, PKD1L2, PKD1L3, PKD2L2, PKHD1, PKN2, PKP1, PLA2G10, PLA2G4F, PLA2G5, PLAGL1, PLBD2, PLEKHA2, PLG, PLK5, PLXNA1, PLXNA2, PLXNA4, PMEPA1, PNMA1, PNMA3, PNMA6E, PNPLA4, PNPLA7, PODN, PODNL1, PODXL, PON1, POTEA, POU1F1, POU5F2, PPARGC1A, PPIF, PPP1R12A, PPP1R14C, PPP2R2C, PPP5C, PPP6R2, PRAG1, PRCD, PRDM1, PRDM11, PRDM14, PRDX6, PREX1, PRICKLE2, PRIMA1, PRKCB, PRKD1, PRKX, PRLH, PRR22, PRR23E, PRRC2C, PRSS16, PRXL2A, PSAPL1, PSAT1, PSD, PSD3, PSMB1, PSMC2, PSMD13, PSME4, PSMG1, PTCH1, PTCHD3, PTER, PTGER2, PTGIS, PTP4A3, PTPN1, PTPN20, PTPRE, PTPRF, PTPRS, PTPRT, PTS, PUS10, PWWP2B, PXDC1, PXDN, PXDNL, QPCT, QRFPR, RAB11A, RAB11FIP2, RAB2A, RAB37, RAB5B, RAD1, RAD54B, RAI14, RAI2, RALBP1, RAMP1, RAMP3, RAP2A, RAP2B, RAPGEF1, RAPGEF4, RASA3, RASGEF1B, RASGEF1C, RASGRF1, RASGRF2, RBBP8, RBFOX1, RBFOX3, RCAN3, RCOR3, REELD1, REPIN1, RERE, RETREG1, RFK, RFTN1, RGMA, RGS10, RGS3, RGS9, RHOH, RHOU, RHPN1, RILPL1, RIOX2, RIPOR3, RLIM, RNASET2, RNF111, RNF125, RNF157, RNF169, RNF4, RNFT2, ROBO2, ROCK1, ROMO1, ROPN1B, ROR2, RP1L1, RPAP3, RPL38, RPS6KA2, RPTOR, RRAS, RSPO4, RSRP1, RSU1, RTP3, RTP5, RUFY4, RUNX1, RXRA, RYBP, SAA4, SALL1, SALL3, SAMD13, SAMD5, SAMHD1, SAMSN1, SAP130, SARDH, SBK3, SCAF4, SCARA5, SCCPDH, SCNN1G, SCOC, SCRG1, SCRN1, SDC1, SDK1, SDR9C7, SDS, SDSL, SECISBP2, SELENON, SEMA3A, SEMA4D, SENP5, SENP8, SEPTIN10, SEPTIN9, SERPINA12, SERPINA5, SERPINC1, SERPINE1, SETD2, SETX, SEZ6L, SFMBT2, SFSWAP, SGSM3, SH2D4B, SH3BGR, SH3BP4, SH3GL2, SH3PXD2A, SH3TC1, SHC2, SHH, SHISA6, SHISA7, SHISA9, SHISAL1, SHROOM2, SIAH1, SIPA1L1, SIX5, SKA1, SLC11A1, SLC13A3, SLC13A4, SLC17A5, SLC22A12, SLC22A7, SLC24A3, SLC26A11, SLC27A5, SLC28A3, SLC2A10, SLC2A14, SLC2A5, SLC2A6, SLC30A7, SLC35C1, SLC35F3, SLC36A2, SLC39A10, SLC3A1, SLC45A1, SLC46A2, SLC4A3, SLC5A11, SLC5A9, SLC6A11, SLC6A20, SLC6A3, SLC7A13, SLC9A1, SLC9A3, SLCO1A2, SLCO2A1, SLF1, SLITRK1, SLURP1, SMAD6, SMAD7, SMIM21, SMIM23, SMIM24, SMNDC1, SMOC2, SMPX, SMYD3, SNAI2, SNAP29, SNCA, SNORC, SNRPE, SNTB1, SNX10, SNX29, SNX6, SOCS1, SOD3, SOS1, SOX1, SOX30, SOX5, SOX9, SP3, SPATC1, SPECC1, SPI1, SPIN4, SPMIP6, SPNS3, SPOCK1, SPPL2B, SPPL3, SPRTN, SPRY2, SPRY3, SPSB1, SRC, SRGN, SRL, SRP9, SRSF11, SSBP3, SSTR5, SSX2IP, ST18, ST3GAL1, STAC2, STAG1, STAP2, STARD13, STARD3, STARD4, STC2, STH, STK25, STK33, STK35, STOML3, STRBP, STX7, STXBP6, SULF2, SULT2B1, SULT4A1, SUN2, SUPT3H, SURF4, SUSD4, SUSD6, SUZ12, SVIL, SYK, SYMPK, SYN3, SYNE2, SYNE3, SYNJ2, SYNPO, SYPL1, SYT2, SYT8, TAB2, TACC1, TAF1B, TAFA5, TAOK1, TARS1, TAS2R40, TASL, TBC1D2, TBC1D22A, TBC1D4, TBC1D9, TBCEL, TBL2, TBX5, TCEA3, TCERG1L, TCF24, TCP11, TDRD1, TECRL, TENT5A, TERB1, TEX10, TEX13A, TEX29, TEX51, TFAP2C, TFAP2D, TFCP2L1, TFDP1, TFDP2, TFF3, TGDS, THBS2, THEM4, TIAM1, TINCR, TIPE1, TJP1, TLCD5, TLDC2, TLE1, TLE3, TMC5, TMC6, TMCC1, TMCC2, TMEM119, TMEM132B, TMEM158, TMEM164, TMEM165, TMEM170B, TMEM177, TMEM179, TMEM221, TMEM229B, TMEM233, TMEM238, TMEM255B, TMEM270, TMEM41B, TMEM45B, TMEM50B, TMEM52, TMEM67, TMEM72, TMPRSS13, TMPRSS15, TMSB10, TMTC2, TNFRSF19, TNFSF14, TNFSF15, TNRC6B, TOGARAM2, TPM4, TPO, TPP2, TPSD1, TPTE, TRAPPC10, TREX2, TRIM24, TRIM29, TRIM32, TRIM44, TRIM49B, TRIM66, TRIM71, TRIML1, TRMU, TRPM4, TRPM5, TRPV3, TRPV4, TSC22D1, TSHZ2, TSHZ3, TSN, TSNARE1, TTBK2, TTC27, TTC7B, TTC8, TTLL1, TUBE1, TXNL1, TYW1B, TYW5, UBAC2, UBASH3A, UBASH3B, UBE2QL1, UBE2R2, UBE2V2, UBIAD1, UCN3, UCP2, UGT3A1, UNC13A, UNC5A, UNCX, UPF2, UPK3A, URB2, URI1, USP29, USP35, USP8, UTF1, UTS2, VAC14, VAPA, VAV2, VCX3A, VIPR2, VMA22, VN1R5, VPS53, VSIR, VSTM2B, VWA5B1, VWC2, WAC, WAS, WASHC3, WBP1L, WDR27, WDR5, WDSUB1, WFDC1, WNK2, WNT11, WNT3A, WNT7A, WNT7B, WNT8B, WSCD2, XRCC2, XRCC5, XYLT1, YIF1B, YME1L1, YWHAQ, YY1AP1, ZAR1L, ZBTB18, ZBTB40, ZC3HAV1L, ZC4H2, ZCCHC17, ZCCHC18, ZDHHC11, ZDHHC7, ZFAND5, ZFAND6, ZFP36L2, ZFYVE21, ZHX2, ZMIZ1, ZNF121, ZNF207, ZNF267, ZNF292, ZNF32, ZNF385B, ZNF385C, ZNF423, ZNF426, ZNF436, ZNF469, ZNF536, ZNF557, ZNF566, ZNF579, ZNF644, ZNF655, ZNF66, ZNF680, ZNF697, ZNF713, ZNF716, ZNF786, ZNF846, ZNF92, ZNRF4, ZRANB1, ZSWIM4, ZXDA
Column: 41467_2019_9970_MOESM6_ESM.xls-intersect_EGRI_d0_annotated_txt-Nearest_Ensembl
Caption: CSF-1R is recruited on EGR1 motifs and EGR1 is a transcription factor involved in monocytopoiesis2**3**  Supplementary Data 3

Genes (1428): AACS, AANAT, ABCA13, ABCC6, ABCG1, ABCG8, ABL2, ABLIM2, ABLIM3, ABR, ACKR2, ACKR3, ACOX3, ACOXL, ACP3, ACSBG2, ACSL3, ACTL6B, ACTL7B, ACTL9, ACTN1, ACTR2, ACTR3B, ACTRT2, ACVR2A, ADA2, ADAM12, ADAMTS10, ADAMTS12, ADAMTS2, ADAMTS20, ADAR, ADCY3, ADCYAP1R1, ADGRB1, ADGRF5, ADGRL1, ADI1, ADIG, AFG2A, AGAP1, AGBL4, AGK, AGPAT3, AHCTF1, AHDC1, AIPL1, AJAP1, ALDH1A3, ALDH3A2, ALDH3B2, ALDH4A1, ALDOA, ALG10, ALG10B, ALK, ALX4, AMD1, AMN, ANAPC7, ANGPT1, ANK2, ANKMY1, ANKRD13C, ANKRD30BL, ANKRD55, ANKS1B, ANO2, ANO3, ANTXRL, APOBEC3A, ARC, ARF1, ARHGAP17, ARHGAP31, ARHGAP36, ARHGAP39, ARHGAP40, ARHGEF10L, ARHGEF16, ARHGEF19, ARHGEF28, ARHGEF4, ARID1B, ARID4B, ARIH1, ARL4C, ARL5B, ARNT2, ARPIN-AP3S2, ASAP2, ASB1, ASB6, ASCL4, ASGR1, ASGR2, ASIC2, ASPHD2, ASS1, ASXL2, ATF7IP, ATG16L1, ATIC, ATOH1, ATP11A, ATP12A, ATP2B2, ATP2B3, ATXN3, ATXN7L3B, AXL, AZI2, B3GNT4, B4GALNT4, B4GALT3, BAGE, BAGE5, BAMBI, BARHL1, BASP1, BATF3, BCAS1, BCL11B, BCL2, BCO1, BDKRB2, BEGAIN, BHMT2, BICC1, BIN1, BLCAP, BLOC1S4, BMERB1, BMPR1B, BPIFA2, BPIFB1, BPIFB6, BRINP1, BRWD3, BUB3, C10orf120, C12orf71, C14orf180, C16orf78, C16orf82, C17orf67, C19orf33, C1QB, C1orf21, C1orf53, C2CD2, C2CD4C, C2CD5, C3orf22, C7orf33, C9orf72, CA6, CAB39, CABP5, CACHD1, CACNA1C, CACNA1E, CACNA1I, CACNA2D3, CACNB4, CACNG1, CALB2, CALN1, CAMK1G, CAMK2A, CAMK2B, CAMSAP1, CAMTA1, CAND1, CAPZA3, CARD11, CASQ1, CASZ1, CBFA2T2, CBFA2T3, CBLN2, CCDC196, CCDC50, CCDC70, CCDC81, CCDC88B, CCDC88C, CCL16, CCL17, CCN4, CCND3, CCNE1, CCNG1, CCSER2, CCT8L2, CD300A, CD300C, CD82, CDC14C, CDC16, CDC42EP1, CDCP2, CDH17, CDH22, CDH4, CDH5, CDHR1, CDK10, CDK7, CDKN2AIP, CDKN3, CDON, CDRT4, CDYL, CDYL2, CEACAM20, CEBPD, CELA1, CELF2, CELF5, CELSR1, CEP135, CEP170B, CEP192, CEP85L, CERS6, CES5A, CFAP184, CFAP54, CFAP92, CFDP1, CHD5, CHN1, CHRFAM7A, CHRM1, CHRNA10, CHRNB3, CHST11, CHST8, CHSY1, CHSY3, CILP, CKS2, CLASP2, CLDN14, CLDN23, CLEC4F, CLMN, CLNK, CLRN3, CMKLR1, CNGB1, CNNM2, CNTN6, COBL, COG3, COL14A1, COL22A1, COL27A1, COL6A3, COLEC10, COMP, COPS8, COX7A2L, CPAMD8, CPN2, CPNE2, CPS1, CPSF4L, CPXM2, CPZ, CRB2, CRYAA, CRYBB3, CRYL1, CSDC2, CSF3R, CSGALNACT2, CSMD1, CSMD2, CSRNP3, CST11, CST3, CSTPP1, CTCF, CTH, CTNND2, CTSB, CTTN, CUL2, CUX1, CUX2, CWC25, CWF19L1, CWH43, CXCL12, CYFIP1, CYP20A1, CYP26B1, CYP2S1, CYP3A7-CYP3A51P, DAB2IP, DAGLA, DCANP1, DCLK1, DCN, DCTD, DDX50, DDX51, DEFB115, DENND1A, DENND2B, DFFB, DGCR2, DGUOK, DICER1, DIO3, DIPK2A, DIRAS2, DISP1, DLC1, DLG2, DLGAP1, DLGAP5, DLK1, DMRTB1, DMWD, DNAJA2, DNAJB12, DNAJB6, DNAJC1, DNAJC10, DNAJC12, DNMT1, DOCK10, DOCK5, DOK2, DPEP1, DPH2, DPH7, DPP4, DPYSL2, DPYSL5, DRAXIN, DRD1, DRGX, DSC3, DSCAM, DSCAML1, DTNA, DUSP12, DUSP14, DUSP8, DYNLRB2, DYRK1A, DYSF, EBF1, EBF2, EDN2, EDN3, EEF1A2, EEIG2, EFCAB6, EIF3D, ELAVL3, ELFN1, ELK3, ELMO1, ELN, EMB, EMC10, EMC7, EMILIN2, EMP2, EMP3, ENGASE, EPAS1, EPB41L4B, EPC1, EPC2, EPHA2, EPHA3, EPHA7, EPPK1, ERCC6, ERG, ERO1A, ERVFRD-1, ERVH48-1, ESPNL, ETFB, ETV4, EVC2, EXT1, EXT2, EYA2, EYA3, FADD, FAH, FAIM, FAM107B, FAM131C, FAM135B, FAM149A, FAM151A, FAM169A, FAM184B, FAM187B, FAM194C, FAM204A, FAM3B, FAM3C, FAM43B, FAM53A, FAM76B, FASN, FAT1, FAT2, FBLN2, FBN3, FBRSL1, FBXL17, FBXO11, FBXO24, FBXO7, FBXW11, FCMR, FCN1, FGD3, FGF18, FGF3, FGFBP1, FH, FHL5, FILIP1, FLRT1, FLT4, FOXI2, FOXK1, FRMD4A, FRMD4B, FSCN2, FST, FSTL4, FURIN, FZD10, FZD2, FZD8, FZR1, G3BP2, GABBR2, GABRB3, GABRP, GALNT16, GALNT17, GALNT18, GALNTL5, GALR1, GAPVD1, GAS2L3, GAS6, GAS7, GATA4, GBX2, GCNT2, GDF6, GFRA2, GGTLC1, GGTLC2, GIMAP6, GIPR, GLCE, GLIS1, GLOD4, GLRX3, GMFG, GML, GNPNAT1, GNRH1, GOLM1, GP1BA, GP2, GP9, GPA33, GPAT2, GPATCH2L, GPHA2, GPR139, GPR174, GPR6, GPRIN1, GPRIN2, GRAMD4, GREM2, GRIA4, GRID2, GRIFIN, GRIK2, GRIK3, GRIN2A, GRIP1, GRK7, GRM4, GSE1, GSG1L, GSTT2B, GTF2IRD1, GXYLT2, GYPC, GZMB, H1-10, HAND1, HAPLN3, HAPLN4, HAS2, HAUS7, HELT, HELZ, HHIPL1, HHLA1, HIF3A, HIP1, HIVEP3, HLCS, HMCN1, HMX3, HNF1A, HNRNPC, HOXA1, HRH4, HRK, HS6ST1, HSH2D, HSPBAP1, HTR1F, HTR2B, HTRA4, HUS1, HYDIN, IDE, IER2, IFITM10, IGDCC3, IGLL1, IGLL5, IKZF1, IL12RB1, IL12RB2, IL21R, IL22RA2, IL27, IL31, IL31RA, IMPACT, INO80D, INPP5A, INSIG1, INSR, INSRR, INSYN2A, IQGAP2, IQSEC1, IRF2, IRF4, IRX1, ISLR, ITGB1, ITGB1BP1, ITGB7, ITIH3, ITIH6, IVL, JAKMIP1, JCAD, JMJD1C, JMY, JPH1, JPH2, JPH3, KANK1, KANK4, KAT14, KAT6B, KAZN, KCNA2, KCNB1, KCNF1, KCNG2, KCNH2, KCNIP1, KCNIP3, KCNIP4, KCNJ12, KCNJ18, KCNJ6, KCNK9, KCNMA1, KCNQ3, KCNT1, KCTD12, KCTD15, KCTD2, KDM2A, KDM4A, KDM4C, KDM6A, KDM6B, KIF11, KIF12, KIF13A, KIF17, KIF1B, KIF23, KISS1, KL, KLF4, KLF9, KLHDC7A, KLHL24, KLHL26, KLHL38, KLK13, KNDC1, KRT14, KRTAP5-11, KSR2, LAMC3, LATS2, LBHD2, LDLRAD3, LDLRAD4, LDLRAP1, LEMD1, LEP, LGALS3, LGALS4, LHFPL2, LHFPL7, LHPP, LHX9, LIG4, LIN9, LINGO1, LIPI, LMF1, LMO1, LMO2, LNPK, LOC102724652, LOC728392, LOXHD1, LRCH1, LRCH4, LRFN5, LRP5, LRRC18, LRRC27, LRRC30, LRRC4B, LRRC8B, LSM14A, LTA4H, LY6D, LYPD4, MACF1, MAF, MAG, MAGEL2, MAL, MALRD1, MAMDC2, MAN2B2, MANBA, MANSC4, MAP10, MAP2K1, MAP2K3, MAP3K4, MAP4, MAPKAP1, MAPKAPK2, MARCHF3, MARCHF4, MASP2, MAST1, MAST4, MB, MBP, MCF2L, MCFD2, MCM10, MCM5, MDM4, MED13, MED13L, MEGF6, MEGF8, MELK, MEMO1, METTL22, MEX3D, MFHAS1, MGAM2, MGARP, MICALL1, MIGA1, MINAR1, MINDY4, MLLT10, MLLT3, MLPH, MMP19, MMP24, MMP27, MMP28, MN1, MOB4, MPHOSPH6, MPP2, MPP7, MRM1, MRO, MROH5, MSH6, MSR1, MSRA, MTMR2, MTSS1, MUC2, MUC3A, MUC5AC, MUC6, MXD4, MXRA8, MYBPC2, MYEOV, MYH11, MYH14, MYL9, MYO16, MYO18B, MYO1H, MYOD1, MYRFL, MYT1, MYT1L, N4BP1, N4BP2L1, NAT10, NAV1, NAV3, NBPF8, NCAPG2, NCK2, NCOA7, NDE1, NDFIP1, NDRG1, NDST3, NDST4, NDUFC2-KCTD14, NEDD9, NEK1, NFAM1, NFATC1, NFATC2, NFIC, NFIX, NGEF, NID1, NINL, NIPSNAP3B, NKAIN3, NKX1-1, NKX2-6, NKX6-2, NLRC3, NLRP5, NME5, NMNAT1, NMNAT2, NMRAL1, NNMT, NOC4L, NOD2, NOL10, NOLC1, NOP56, NOS1, NPAS1, NPLOC4, NPS, NPTX1, NPY4R, NR3C2, NRP2, NSG2, NSMCE3, NSUN6, NSUN7, NTF3, NTRK2, NUB1, NWD1, NXNL2, NXT1, OAT, OCA2, OGDHL, OLFM1, OLFML3, ONECUT3, OPCML, OPTC, OR11H12, OR2W3, OR4C46, OR6S1, OSBPL11, OSBPL5, OSBPL9, OSR1, OTOR, OTOS, OXR1, PABIR1, PACRG, PADI4, PADI6, PALD1, PALLD, PANK2, PAPLN, PARD3, PARL, PARVG, PASK, PAWR, PAX4, PAX7, PCBP3, PCCB, PCDH1, PCNP, PCNT, PCP4, PCSK5, PDCD1, PDCD6IP, PDCL, PDE10A, PDE2A, PDE3A, PDE4D, PDE4DIP, PDE6B, PDE6C, PDE9A, PDGFA, PDGFRL, PDHA1, PDPR, PELI2, PEPD, PFKFB3, PFKP, PGAM4, PGBD1, PGBD2, PGC, PGM1, PHACTR1, PHACTR3, PHTF2, PHYHIP, PHYKPL, PIAS4, PICALM, PID1, PIEZO2, PIK3R3, PIM3, PIN1, PIRT, PITRM1, PKD1L1, PKD1L2, PKD1L3, PKD2L2, PKHD1, PKN2, PKP1, PLA2G10, PLA2G4F, PLA2G5, PLAGL1, PLBD2, PLEKHA2, PLG, PLK5, PLXNA1, PLXNA2, PLXNA4, PMEPA1, PNMA1, PNMA3, PNMA6E, PNPLA4, PNPLA7, PODN, PODNL1, PODXL, PON1, POTEA, POU1F1, POU5F2, PPARGC1A, PPIF, PPP1R12A, PPP1R14C, PPP2R2C, PPP5C, PPP6R2, PRAG1, PRCD, PRDM1, PRDM11, PRDM14, PRDX6, PREX1, PRICKLE2, PRIMA1, PRKCB, PRKD1, PRKX, PRLH, PRR22, PRR23E, PRRC2C, PRSS16, PRXL2A, PSAPL1, PSAT1, PSD, PSD3, PSMB1, PSMC2, PSMD13, PSME4, PSMG1, PTCH1, PTCHD3, PTER, PTGER2, PTGIS, PTP4A3, PTPN1, PTPN20, PTPRE, PTPRF, PTPRS, PTPRT, PTS, PUS10, PWWP2B, PXDC1, PXDN, PXDNL, QPCT, QRFPR, RAB11A, RAB11FIP2, RAB2A, RAB37, RAB5B, RAD1, RAD54B, RAI14, RAI2, RALBP1, RAMP1, RAMP3, RAP2A, RAP2B, RAPGEF1, RAPGEF4, RASA3, RASGEF1B, RASGEF1C, RASGRF1, RASGRF2, RBBP8, RBFOX1, RBFOX3, RCAN3, RCOR3, REELD1, REPIN1, RERE, RETREG1, RFK, RFTN1, RGMA, RGS10, RGS3, RGS9, RHOH, RHOU, RHPN1, RILPL1, RIOX2, RIPOR3, RLIM, RNASET2, RNF111, RNF125, RNF157, RNF169, RNF4, RNFT2, ROBO2, ROCK1, ROMO1, ROPN1B, ROR2, RP1L1, RPAP3, RPL38, RPS6KA2, RPTOR, RRAS, RSPO4, RSRP1, RSU1, RTP3, RTP5, RUFY4, RUNX1, RXRA, RYBP, S1PR3, SAA4, SALL1, SALL3, SAMD13, SAMD5, SAMHD1, SAMSN1, SAP130, SARDH, SBK3, SCAF4, SCARA5, SCCPDH, SCNN1G, SCOC, SCRG1, SCRN1, SDC1, SDK1, SDR9C7, SDS, SDSL, SECISBP2, SELENON, SEMA3A, SEMA4D, SENP5, SENP8, SERPINA12, SERPINA5, SERPINC1, SERPINE1, SETD2, SETX, SEZ6L, SFMBT2, SFSWAP, SGSM3, SH2D4B, SH3BGR, SH3BP4, SH3GL2, SH3PXD2A, SH3TC1, SHC2, SHH, SHISA6, SHISA7, SHISA9, SHISAL1, SHROOM2, SIAH1, SIPA1L1, SIX5, SKA1, SLC11A1, SLC13A3, SLC13A4, SLC17A5, SLC22A12, SLC22A7, SLC24A3, SLC26A11, SLC27A5, SLC28A3, SLC2A10, SLC2A14, SLC2A5, SLC2A6, SLC30A7, SLC35C1, SLC35F3, SLC36A2, SLC39A10, SLC3A1, SLC45A1, SLC46A2, SLC4A3, SLC5A11, SLC5A9, SLC6A11, SLC6A20, SLC6A3, SLC7A13, SLC9A1, SLC9A3, SLCO1A2, SLCO2A1, SLF1, SLITRK1, SLURP1, SMAD6, SMAD7, SMIM21, SMIM23, SMIM24, SMNDC1, SMOC2, SMPX, SMYD3, SNAI2, SNAP29, SNCA, SNORC, SNRPE, SNTB1, SNX10, SNX29, SNX6, SOCS1, SOD2, SOD3, SOS1, SOX1, SOX30, SOX5, SOX9, SP3, SPATC1, SPECC1, SPI1, SPIN4, SPMIP6, SPNS3, SPOCK1, SPPL2B, SPPL3, SPRTN, SPRY2, SPRY3, SPSB1, SRC, SRGN, SRL, SRP9, SRSF11, SSBP3, SSTR5, SSX2IP, ST18, ST3GAL1, STAC2, STAG1, STAP2, STARD13, STARD3, STARD4, STC2, STH, STK25, STK33, STK35, STOML3, STRBP, STX7, STXBP6, SULF2, SULT2B1, SULT4A1, SUN2, SUPT3H, SURF4, SUSD4, SUSD6, SUZ12, SVIL, SYK, SYMPK, SYN3, SYNE2, SYNE3, SYNJ2, SYNPO, SYPL1, SYT2, SYT8, TAB2, TACC1, TAF1B, TAFA5, TAOK1, TARS1, TAS2R40, TASL, TBC1D2, TBC1D22A, TBC1D4, TBC1D9, TBCEL, TBL2, TBX5, TCEA3, TCERG1L, TCF24, TCP11, TDRD1, TECRL, TENT5A, TERB1, TEX10, TEX13A, TEX29, TEX51, TFAP2C, TFAP2D, TFCP2L1, TFDP1, TFDP2, TFF3, TGDS, THBS2, THEM4, TIAM1, TINCR, TIPE1, TJP1, TLCD5, TLDC2, TLE1, TLE3, TMC5, TMC6, TMCC1, TMCC2, TMEM119, TMEM132B, TMEM158, TMEM164, TMEM165, TMEM170B, TMEM177, TMEM179, TMEM221, TMEM229B, TMEM233, TMEM238, TMEM255B, TMEM270, TMEM41B, TMEM45B, TMEM50B, TMEM52, TMEM67, TMEM72, TMPRSS13, TMPRSS15, TMSB10, TMTC2, TNFRSF19, TNFSF14, TNFSF15, TNRC6B, TOGARAM2, TPM4, TPO, TPP2, TPSD1, TPTE, TRAPPC10, TREX2, TRIM24, TRIM29, TRIM32, TRIM44, TRIM49B, TRIM66, TRIM71, TRIML1, TRMU, TRPM4, TRPM5, TRPV3, TRPV4, TSC22D1, TSHZ2, TSHZ3, TSN, TSNARE1, TTBK2, TTC27, TTC7B, TTC8, TTLL1, TUBE1, TXNL1, TYW1B, TYW5, UBAC2, UBASH3A, UBASH3B, UBE2QL1, UBE2R2, UBE2V2, UBIAD1, UCN3, UCP2, UGT3A1, UNC13A, UNC5A, UNCX, UPF2, UPK3A, URB2, URI1, USP29, USP35, USP8, UTF1, UTS2, VAC14, VAPA, VAV2, VCX3A, VIPR2, VMA22, VN1R5, VPS53, VSIR, VSTM2B, VWA5B1, VWC2, WAC, WAS, WASHC3, WBP1L, WDR27, WDR5, WDSUB1, WFDC1, WNK2, WNT11, WNT3A, WNT7A, WNT7B, WNT8B, WSCD2, XRCC2, XRCC5, XYLT1, YIF1B, YME1L1, YWHAQ, YY1AP1, ZAR1L, ZBTB18, ZBTB40, ZC3HAV1L, ZC4H2, ZCCHC17, ZCCHC18, ZDHHC11, ZDHHC7, ZFAND5, ZFAND6, ZFP36L2, ZFYVE21, ZHX2, ZMIZ1, ZNF121, ZNF207, ZNF267, ZNF292, ZNF32, ZNF385B, ZNF385C, ZNF423, ZNF426, ZNF436, ZNF469, ZNF536, ZNF557, ZNF566, ZNF579, ZNF644, ZNF655, ZNF66, ZNF680, ZNF697, ZNF713, ZNF716, ZNF786, ZNF846, ZNF92, ZNRF4, ZRANB1, ZSWIM4, ZXDA
Column: 41467_2019_9970_MOESM6_ESM.xls-intersect_EGRI_d0_annotated_txt-Gene_Name
Caption: CSF-1R is recruited on EGR1 motifs and EGR1 is a transcription factor involved in monocytopoiesis2**3**  Supplementary Data 3

Genes (244): ABCG1, ABHD16B, ABLIM2, ACKR3, ACSBG2, ACSF3, ACTL7B, ACTR3B, ADAMTS12, ADAR, ADGRA2, ADIG, ALDH3B2, ALDOA, ALG10, ALG10B, ANKRD30BL, ARHGEF1, ARHGEF37, ARHGEF4, ARK2C, ARL4C, ARNT2, ASB1, ASGR1, BCL2, BIN1, BUB3, C10orf120, C14orf180, C1QB, C2CD2, C7orf33, CACHD1, CACNA1I, CALML5, CALN1, CALY, CAMTA1, CASZ1, CBFA2T3, CCDC200, CCN4, CCT8L2, CD300A, CDC27, CDH4, CFAP184, CFAP77, CKS2, CLMN, COL22A1, COL6A2, COPS8, CPXM2, CRB2, CRYL1, CST11, CWH43, CYRIA, DAB2IP, DCLK1, DEFB115, DIRAS2, DLGAP1, DLGAP4, DOCK10, DRAXIN, DSCAM, DYSF, EHBP1, ELAVL3, EMB, ERG, ESPNL, EVI5L, FAIM2, FAM135B, FAM184A, FAM53A, FCMR, FCN1, FGD3, FIBCD1, FOXC1, FOXI2, FOXL1, FZD2, GALNT16, GLDC, GOLM1, GPC1, GPRIN2, GRIN2A, GRM4, HCN1, ICE1, IFITM10, IL27, IL31RA, IQGAP2, ITGB1BP1, JAKMIP1, KCNH2, KCNJ18, KCNJ6, KCNQ3, KCNT1, KCTD15, KISS1, KLHL29, LGR6, LOC124900286, LOXHD1, LRRC27, LSM3, MAG, MAMDC2, MASP2, MB, MBP, MCFD2, MCM5, MED9, MTIF3, MUC6, MXRA8, MYO1F, N4BP1, NAA11, NCK2, NDRG1, NLRC3, NOC4L, NPY4R, NSUN6, NTF3, NUB1, OCA2, OGDHL, OPN4, OPRL1, OPTC, OR11H12, OR4C46, OSBPL2, OTOS, PACRG, PARVG, PCBP3, PCP4, PDE9A, PEPD, PHYKPL, PIAS4, PNMA6E, PODXL, POTEA, PPIF, PPP1R14C, PPP6R2, PRDM1, PRLH, PRR23E, PTCH1, PWWP2B, PXDN, RAB37, RASGRF1, RBFOX1, REPIN1, RFK, RFX2, RILPL1, ROCK1, ROR2, RPTOR, RTP5, RYBP, SDC1, SECISBP2, SENP5, SH2D4B, SHANK2, SHISA7, SHISAL1, SLC22A12, SLC7A10, SLC9A1, SLC9A3, SMOC2, SNX16, SNX32, SPIN4, SPMIP1, SPRY3, ST18, STK25, SV2B, SYK, SYT2, TACC1, TAFA5, TAS2R40, TBC1D16, TCF20, TFCP2L1, TFDP1, TFF3, THBS2, TLR10, TMEM119, TMEM132D, TMEM72, TNFRSF19, TP53I11, TPO, TPTE, TRIM32, TRIM49B, TWIST2, UBE2QL1, UBE2V2, UBIAD1, UCN3, UNC45B, URI1, UROC1, VAV2, VSTM2L, VWCE, WNT7B, ZBTB18, ZBTB40, ZDHHC11, ZFP36L2, ZIC3, ZNF32, ZNF436, ZNF469, ZNF536, ZNF716, ZNF92, ZXDA
Column: 41467_2019_9970_MOESM17_ESM.xls-intersect_CFMS_6h_d0_annotated-Nearest_Ensembl
Caption: 28% of CSF-1R peaks remained similar to unstimulated cells (Fig. 8c and Supplementary Data **14**)  Supplementary Data 14

Genes (244): ABCG1, ABHD16B, ABLIM2, ACKR3, ACSBG2, ACSF3, ACTL7B, ACTR3B, ADAMTS12, ADAR, ADGRA2, ADIG, ALDH3B2, ALDOA, ALG10, ALG10B, ANKRD30BL, ARHGEF37, ARHGEF4, ARK2C, ARL4C, ARNT2, ASB1, ASGR1, BAGE, BCL2, BIN1, BUB3, C10orf120, C14orf180, C16orf82, C1QB, C2CD2, C7orf33, CACHD1, CACNA1I, CALML5, CALN1, CALY, CAMTA1, CASZ1, CBFA2T3, CCDC200, CCN4, CCT8L2, CD300A, CDC27, CDH4, CFAP184, CFAP77, CKS2, CLMN, COL22A1, COL6A2, COPS8, CPXM2, CRB2, CRYL1, CST11, CWH43, CYRIA, DAB2IP, DCLK1, DEFB115, DIRAS2, DLGAP1, DLGAP4, DOCK10, DRAXIN, DSCAM, DYSF, EHBP1, ELAVL3, EMB, ERG, ESPNL, EVI5L, FAIM2, FAM135B, FAM184A, FAM53A, FCMR, FCN1, FGD3, FIBCD1, FOXC1, FOXI2, FOXL1, FZD2, GALNT16, GLDC, GOLM1, GPC1, GPRIN2, GRIN2A, GRM4, HCN1, ICE1, IFITM10, IL27, IL31RA, IQGAP2, ITGB1BP1, JAKMIP1, KCNH2, KCNJ18, KCNJ6, KCNQ3, KCNT1, KCTD15, KISS1, KLHL29, LGR6, LOXHD1, LRRC27, LSM3, MAG, MAMDC2, MASP2, MB, MBP, MCFD2, MCM5, MED9, MTIF3, MUC6, MXRA8, MYO1F, N4BP1, NAA11, NCK2, NDRG1, NLRC3, NOC4L, NPY4R, NSUN6, NTF3, NUB1, OCA2, OGDHL, OPN4, OPRL1, OPTC, OR11H12, OR4C46, OSBPL2, OTOS, PACRG, PARVG, PCBP3, PCP4, PDE9A, PEPD, PHYKPL, PIAS4, PNMA6E, PODXL, POTEA, PPIF, PPP1R14C, PPP6R2, PRDM1, PRLH, PRR23E, PTCH1, PWWP2B, PXDN, RAB37, RASGRF1, RBFOX1, REPIN1, RFK, RFX2, RILPL1, ROCK1, ROR2, RPTOR, RTP5, RYBP, S1PR3, SDC1, SECISBP2, SENP5, SH2D4B, SHANK2, SHISA7, SHISAL1, SLC22A12, SLC7A10, SLC9A1, SLC9A3, SMOC2, SNX16, SNX32, SPIN4, SPRY3, ST18, STK25, SV2B, SYK, SYT2, TACC1, TAFA5, TAS2R40, TBC1D16, TCF20, TFCP2L1, TFDP1, TFF3, THBS2, TLR10, TMEM119, TMEM132D, TMEM72, TNFRSF19, TP53I11, TPO, TPTE, TRIM32, TRIM49B, TWIST2, UBE2QL1, UBE2V2, UBIAD1, UCN3, UNC45B, URI1, UROC1, VAV2, VSTM2L, VWCE, WNT7B, ZBTB18, ZBTB40, ZDHHC11, ZFP36L2, ZIC3, ZNF32, ZNF436, ZNF469, ZNF536, ZNF716, ZNF92, ZXDA
Column: 41467_2019_9970_MOESM17_ESM.xls-intersect_CFMS_6h_d0_annotated-Gene_Name
Caption: 28% of CSF-1R peaks remained similar to unstimulated cells (Fig. 8c and Supplementary Data **14**)  Supplementary Data 14

Paper: PMC6486619 (part 8 of 8)
